Gene lists read by software from the paper's tables and supplementary files (Rummagene). Names were converted to human gene symbols, whatever the organism studied; row order is not kept.

Genes (14): EGFR, ALDH1A1, NEK2, ITGA6, DTL, KIF2C, MSI1, AURKA, HMGB3, PROM1, KAT2B, CD44, POU5F1, RFC4
Column: genes-12-00130.nxml--Biomarkers
Caption: utility in diagnosis, prognosis, and therapy. Biomarkers related to cervical cancer are shown in **Table 1**  Overview of biomarkers associated with cervical cancerHPV E6HPV E7AURKADTLHMGB3KIF2CNEK2RFC4p16ink4aKi-67MCM2/TOP2AMSI1miR-21, miR-127 and miR-199amiR-143, miR214, miR-218 and miR-34aALDH1EGFROct3/4Sox2CD49fCD133CD44KAT2B

Paper: PMC7909518
